Paper: PMC4408979
Gene lists read by software from the paper's tables and supplementary files (Rummagene). Names were converted to human gene symbols, whatever the organism studied; row order is not kept.

Column: srep09773-s2.xls-Fold_change_value_of_DEG541-GeneSymbol; srep09773-s2.xls-Fold_change_value_of_DEG541-SYMBOL2
Caption: Supplementary InformationSupplementary Dataset I
Genes (429): CYGB ZNF326 MTHFD2 DNASE2 TAGLN DHX32 MATCAP2 HSPA4 SLC16A3 H4C8 OVGP1 ZIC2 CDX2 SLC6A9 ARSD SYT11 WFS1 SPX HSD17B6 BUB3 CELSR2 IGF2R TRIM31 CAPN5 H2BC12 CDC25A RAB32 PABPC1L PLAAT3 ANGPTL4 HPGD TMEM91 PHF21A TSC22D3 MMP11 AP1M2 SCGN TJP2 LYZ DDIT3 MICB COL2A1 THBS1 CREB5 CIDEC TFF2 TNK2 KDM5B PLPPR1 ISG15 FABP5 FOXN4 A2M EDN1 FZD7 CLCNKA PRDM1 UGT2B17 ARHGEF2 FZD2 DPP7 SCRN1 CNTNAP2 CD14 RAB17 NOSTRIN RNF4 AADAC EFEMP1 RAB29 BHLHE40 PALMD PI3 ULBP2 SIRPA BAIAP2L2 OLFML2A ASS1 SLC4A11 STAMBPL1 ANXA4 CPT1A TMEM140 ZSWIM4 UGT2B4 TCEAL3 LOXL4 CAND2 WDR54 TMSB4X ADM2 NEU4 HERPUD1 GCNT1 GPR37 DAGLA C1QL4 AGXT2 C1RL HSPB8 SSH3 COMT TMEM151A ICA1 SLC38A11 DKK1 H2BC5 PEG10 SOCS2 PLEKHH2 HS1BP3 TRIM47 COQ10A PDX1 MRPS11 ELP1 BEX2 CTH ARMCX1 RAP1GAP EEF1A2 NPAS1 FAXDC2 TMEM54 CNFN HAMP IGFBP4 SLC25A6 CHAC1 CYP1A1 RPP25 FAM20C WDR1 KIF5C SNCA TMEM51 TRAF3IP2 FOXO4 GALK1 DENND2A H2AC20 PSMD1 MVP HMGB3 PPP1R13L RHBDL3 UCP1 PALM LMNB1 RRM2 PITX1 APOA1 VLDLR GAL PLA1A GOLT1A LAD1 INHBE HOMER3 COL1A2 NQO1 HNF1B ACMSD CHST9 ALYREF HOXD1 CCPG1 CPVL AKR1C3 TBX2 TUBB2B LYAR LANCL2 PLCXD1 SLC22A9 TLE2 LETM1 ZBTB42 PLAGL1 PARM1 GDF15 ZFP90 RCN1 SLC1A4 MICAL1 KLHL29 FUT3 ATF5 GPT2 DAB2 FBXO2 LUM SPP1 RBCK1 WDSUB1 RARB HSD17B14 PKIB H2AX HEPACAM2 GSN S100A10 FLNC EPDR1 LGALS2 RPL29 SLC48A1 HABP2 HNMT FUS IRF9 OGFRL1 TFPI AHSG LSM3 H1-0 NDRG1 DBNDD2 CPLX1 KRT222 CALML4 POLD4 GABRB1 CLCN7 PFKFB3 S100A6 GSDME DGKA EPOR CMTM7 BEST1 CDK18 CCNA2 IFT27 TUBB3 PMP22 RBP2 H2AC18 IFITM2 HPN PCK2 TPD52L1 HES2 UAP1L1 UGT2B11 KNG1 COL4A5 GPD1L NUPR1 STX11 ICAM2 TMEM107 CETN2 CARS1 GAD1 LRP11 H2BC21 CTSH HLA-E SLC44A3 TSPAN18 N4BP2L1 GLIPR2 H2AC19 RPL37 C4BPA TPP1 LGALS3 CYP26A1 SPAG5 USH1C H1-2 RIPOR1 KITLG ZNF277 GUCY2C CTHRC1 SIRT4 GOLM1 ANAPC4 SCPEP1 SAA4 NEU1 POLR2L FSCN1 PTP4A3 CPE PLXNB2 INPP5J CXCL10 PPARGC1A TSPAN8 RASD1 PLCG2 GRPEL1 H4C14 NME1 VCAN TP53INP1 LARP6 EFHD1 BMF CEACAM1 PNMA3 PPP2CA MYCBP MCTP1 LOX CXCL6 RBP1 COL14A1 MLXIPL FOXO3 AKR1C4 LITAF IFITM3 MFSD6 NPTX2 GBA3 DYRK4 TRIB3 OSTM1 ANGPTL2 IFIT1 H2AC6 ABLIM3 LEAP2 MSRA MAP1B ASNS AKR1C2 PON3 ODAD4 MCOLN3 RBM24 FGB NRTN PRNP HJV PODN STC2 GLRB HES4 TFF3 ZSCAN5A MAN1C1 DDIT4 HMGN2 DDX60 HAL AKAP12 TM4SF1 UBE2L6 NKD2 CFD SAT2 BRSK1 RRAGC UGT2B7 METRNL DOCK11 EML1 DLK1 UGT8 NPM2 TMC6 LETMD1 UQCRQ TMEM178A AKNA IFRD1 ZNF114 ROR1 SLBP NAV2 SRGAP1 CD7 SHANK3 SV2A MATN3 CCDC9B SPTLC3 COL9A2 SLC7A7 OSBPL10 ULBP1 IRAG2 FAM184A IDI1 TSPO ENO2 RRAGD RHOQ COL4A6 ENO3 MCUB MTMR11 ANO4 ANO9 NR0B2 QPCT TRIM7 MAPK13 RND2 LRRC49 TAF15 TXNIP JAG1 NOTCH3 TNFRSF14 CA2 UNC5B SLC27A2 TP53INP2 CCNQ TACC3 PLD1 SGO1 VIL1 GDPD3 CDH17 SERINC2 SBK1 ITPR3 GUCY1A1 MAGEA9B SKP1 RAB3IL1 DDC

Column: srep09773-s2.xls-Fold_change_value_of_DEG541-ILMN_GENE
Caption: Supplementary InformationSupplementary Dataset I
Genes (427): EFHD1 CCNQ AKR1C4 PALM ULBP1 VLDLR ZSCAN5A DDC TJP2 RARB H2AC19 OLFML2A SLC4A11 SPTLC3 PRNP H2AX FUT3 COL4A5 AHSG LETM1 CD7 TRAF3IP2 EPOR RPL37 HSPA4 PITX1 MAN1C1 SKP1 LETMD1 TMEM107 NRTN H2BC21 HPN ENO2 ENO3 PI3 CHAC1 TAF15 TSPO PLPPR1 PRDM1 CTH CDX2 TSC22D3 ZSWIM4 GSDME PSMD1 MMP11 PCK2 RBP1 H2BC5 ICA1 MATN3 GPR37 SAT2 MSRA MAPK13 ACMSD NME1 PNMA3 POLD4 PPP2CA TSPAN8 IRAG2 QPCT SLC1A4 IRF9 HEPACAM2 SOCS2 PMP22 AGXT2 C4BPA DNASE2 MYCBP CIDEC PALMD TP53INP2 LMNB1 CAPN5 CTSH CDK18 TXNIP SCGN CXCL6 TM4SF1 CA2 DOCK11 TMSB4X ITPR3 ARMCX1 ROR1 TRIM7 AADAC RRAGD NOSTRIN BUB3 EFEMP1 GPT2 KNG1 EDN1 IFIT1 ZNF326 DDX60 GRPEL1 SLC25A6 UCP1 SLC48A1 PEG10 PPP1R13L TCEAL3 SHANK3 VCAN IFITM3 SIRPA COL14A1 TRIB3 FLNC PFKFB3 COL4A6 CDC25A FOXO3 C1RL LRRC49 AKR1C2 DBNDD2 UGT2B4 BAIAP2L2 CREB5 LEAP2 S100A10 OSBPL10 CLCNKA ODAD4 LITAF AP1M2 COMT TAGLN LGALS3 DYRK4 PLAGL1 RND2 CAND2 KITLG KRT222 GALK1 GUCY1A1 METRNL H2AC20 HABP2 MCTP1 CELSR2 ANO4 KIF5C MATCAP2 TSPAN18 TRIM47 LRP11 NOTCH3 GSN ARSD LAD1 DPP7 SLC22A9 IFITM2 VIL1 DDIT4 FGB H4C14 RPP25 HES2 GBA3 CYP26A1 H1-2 CCPG1 HS1BP3 ZBTB42 CMTM7 PLD1 BEST1 HNF1B H1-0 RBP2 CCNA2 PLAAT3 NEU1 MTMR11 TMEM54 RAB3IL1 EPDR1 UAP1L1 UQCRQ FSCN1 RCN1 THBS1 RRM2 ASNS HAMP LOXL4 OGFRL1 SLC38A11 N4BP2L1 CPLX1 ZNF277 MICAL1 ICAM2 LGALS2 UBE2L6 MCUB IDI1 MRPS11 GPD1L ABLIM3 BMF RBM24 KLHL29 UGT2B7 SBK1 CYP1A1 FAM20C HERPUD1 TACC3 HES4 RHOQ LYAR CPT1A MLXIPL CLCN7 RPL29 CTHRC1 SAA4 CNTNAP2 DHX32 EEF1A2 NPM2 CHST9 MFSD6 HOMER3 TNFRSF14 CPVL RNF4 RIPOR1 BRSK1 TFF2 SLC44A3 STAMBPL1 WDSUB1 DKK1 MAP1B ANGPTL2 NUPR1 COQ10A APOA1 SYT11 GLIPR2 AKAP12 TRIM31 RRAGC INHBE COL2A1 PLEKHH2 PABPC1L GAD1 BEX2 NDRG1 FOXO4 PHF21A TUBB3 TPD52L1 LARP6 HMGB3 IGF2R WDR54 GCNT1 WFS1 PPARGC1A SLC27A2 CD14 TNK2 HPGD SLC51B H2AC18 POLR2L EML1 S100A6 NKD2 GDF15 RBCK1 ANXA4 GABRB1 NR0B2 DDIT3 AKNA WDR1 H2BC12 GAL CNFN NAV2 GLRB COL9A2 GOLT1A PODN H4C8 TFF3 MCOLN3 CDH17 ZIC2 ANGPTL4 DAGLA TBX2 TP53INP1 CXCL10 GUCY2C TLE2 PKIB TMEM91 SLC7A7 ZNF114 ISG15 LANCL2 CARS1 FABP5 FZD7 OVGP1 PLXNB2 C1QL4 HAL COL1A2 SV2A TMC6 TMEM151A MAGEA9B ARHGEF2 INPP5J PTP4A3 SPP1 LYZ CEACAM1 HSD17B14 LOX HOXD1 RAB29 SPAG5 UGT2B11 USH1C PLCXD1 HSPB8 STC2 MVP H2AC6 TMEM178A FUS BHLHE40 IFT27 FOXN4 FZD2 FAM184A PARM1 SLC16A3 UNC5B RHBDL3 CETN2 SLBP TUBB2B ANO9 TPP1 UGT2B17 ADM2 PLA1A FBXO2 SNCA DLK1 SRGAP1 HLA-E ELP1 HSD17B6 GDPD3 SCPEP1 SSH3 ULBP2 TMEM51 HMGN2 HJV ALYREF CALML4 UGT8 ASS1 RAP1GAP NPAS1 CPE CYGB STX11 RASD1 DENND2A RAB17 AKR1C3 HNMT SERINC2 SGO1 LUM LSM3 NEU4 ZFP90 PLCG2 GOLM1 TMEM140 PDX1 MICB KDM5B CFD TFPI SLC6A9 DGKA OSTM1 DAB2 IFRD1 IGFBP4 RAB32 SIRT4 NQO1 JAG1 SCRN1 A2M ATF5 ANAPC4 MTHFD2 NPTX2 PON3
